Gene lists read by software from the paper's tables and supplementary files (Rummagene). Names were converted to human gene symbols, whatever the organism studied; row order is not kept.

Genes (1229): TMEM9 CTSL HACL2 TXNDC17 UFD1 CYC1 NDUFC1 H2AC11 MEA1 BSPRY MSRA SLC5A10 PSMG3 ARMCX6 CORO1B FAM50A MYBL2 TIMM17B PHF5A TMEM141 CCDC134 TIMM8B IMMP1L ITGB4 TMEM102 TMEM231 RPS9 GNB2 RPS14 TK1 E2F4 PPOX MT2A HAGH PELP1 H1-2 RPS18 H4C4 RNF25 NME4 ZBED2 GATB SYNGR2 RPLP2 PHLDA2 TBL3 TRIM7 NDUFS3 B4GALT2 MFAP2 EXOSC1 PIMREG GDF15 TSPAN14 VKORC1 TUBGCP6 SGTA RNF181 DNAJC17 TXN2 ZNF875 ZDHHC16 H2AC6 TMED1 CAMKK1 PKN3 STK16 COPS9 CYTH2 SLC52A2 SHLD1 NOP16 PIEZO1 WRAP73 TXNRD2 MRPL55 TOR4A TSEN34 MTFP1 CCDC167 CBLC H2AC15 ZNF768 PWP2 MPST FDXR NCKIPSD UQCRH NRP1 PPIE CTSD GMPPB CD99 ECH1 HRAS PYCR2 CSNK1D CLDN7 RPS27L HAS3 CCDC28B GPR87 NCAPH2 C11orf24 ICA1 RRP8 TBC1D2 HSD17B8 GPNMB JUN PDCD2L HCFC1R1 PAFAH1B3 RBM42 BRK1 P3H3 UBE2S PPCDC BTBD6 SSNA1 ALKBH6 ADCK2 TMEM14B KRTCAP2 ACD ABCF3 TMEM91 TMEM186 GALNT14 USF2 SAMD1 COMMD4 ERCC1 PLAU NT5C TUBA1C KRTCAP3 MPV17L2 LZTR1 MSRB1 CDC42EP1 TPM2 UQCR10 NGRN HPS1 TMED3 MISP TPRA1 PLEC UROD NADSYN1 SLC25A39 CUEDC2 CPA4 SUMF1 DNPEP CAMK1 ANAPC11 KXD1 MT1E MRPS23 IFT20 NUDT2 B9D1 APOC1 POMT1 COX7A2 DEAF1 PPP4C SDHAF4 ARMC6 TTR OSGEP CSAG3 MYDGF CD163L1 FLOT2 JMJD8 SQSTM1 RNPEPL1 PSENEN TFAP4 SARS2 VARS1 SERPINH1 KCTD13 SDHAF1 EFNA1 TRIM47 TPI1 FIBP TMEM125 MGST2 HSD17B10 HPCAL1 FAU PTDSS2 SPRYD4 SCYL1 ATG101 H4C8 CHID1 DEXI HAUS7 SERPINB8 GTF2H2 MRPL12 HMOX2 PACSIN3 ZNRD2 AGAP3 BCS1L OXLD1 KLRG1 MED10 SNRPC NFKBIE VAMP2 ATP13A1 TRPM3 TOMM7 FBXO2 RBP1 ALDOA DNTTIP1 PHKG2 CDKL4 NAGS CTDSP1 EOLA2 POLR2G RGS3 MRPS7 SDHC HLA-A CSRP1 GPX4 ITGAE ZNF678 DEF8 ST6GALNAC6 UBA52 KLHDC4 CD63 PPP1R14B DGCR2 TRAIP PTS NECTIN2 PLEKHJ1 THAP3 HSF2BP TMEM208 ARAP1 RBM38 DHX37 H4C5 SNF8 QTGAL RPL35 MECR GPS1 ZNF692 ERCC2 MRPL40 NUDT16L1 ZFAND2B PPP6R2 ETFB RPS20 POMGNT1 RNF7 NAT14 H2BC26 GJB5 RHOC SRM NUDT1 KRT19 ZNF593 DCTN3 MUTYH STK11 STX10 TIMMDC1 NDUFB9 COMMD5 H3C10 TRPV2 COASY ALG1 DAGLB EDEM2 ADISSP EID2B MCTP2 RAB35 ARL16 ITPA ATP5MC2 TGFB1 PSMB5 CYB5A SLC9B1 TTC5 FAM228B SPATA20 STXBP2 TMEM140 SHISA5 POLR2H AIFM2 AJUBA CAPN1 BAD FUNDC2 KLK6 S100A13 KRTAP2-3 GMPR ECHS1 NDUFB8 ING4 ATP5ME TMED9 MSRB2 NLE1 UCHL1 KLHL22 UNC45A NMRAL1 RPL19 USP18 LYPLA2 IPO7 FAM174A GSTZ1 TMEM11 LAMTOR2 BOP1 MRPS2 BSG COX4I1 DEDD2 FHL2 FADS3 ORMDL3 CCDC137 COX5B ATP5IF1 RPL18 RRP12 ZFAND2A NECTIN4 SULT1A1 SLC35B1 TMCO4 MOV10 TARBP2 AK1 COA1 GSTO2 MCAM SPG7 COMMD1 SNCG CARS2 FSD1 EEFSEC MRPL2 NDUFAF8 SERINC2 PHF19 DDT RANGRF SPINT2 JMJD4 PEPD RPL36 RPS6KB2 CENPM MAPK12 ZNF668 AKIP1 LARGE2 TMC7 MANBAL FARS2 CFDP1 SAPCD2 PON3 POLR2J PRMT7 CSK TSPAN1 RPL23 ITPKC NECAB3 NDUFA11 GARIN5A RGS16 PNKD CHMP1A AFG1L RABAC1 AP1S1 SLC25A20 DCPS OSR2 DGCR6L GBA1 LAS1L PAQR4 WDR73 TXN TRAPPC2L UNC119 ST6GALNAC5 GET3 SMKR1 TRAPPC1 UQCC6 ITGA3 PPP2R1A CCT7 PTGES2 SGSM3 MRPL9 EXOSC4 MATR3 NTMT1 NSUN5 PCYT1A MCM5 BLVRB PLA2G15 THOP1 RPL10 PKP3 DMTN CHPF EFNA4 B3GAT3 COX6A1 SMUG1 BRF2 CYB5R3 AVEN CCDC71 U2AF2 ZNF358 RXRB GLOD4 TMEM222 MRPL4 ELP6 GPKOW PSMG4 NME5 COA4 XYLB UBXN1 RPS19 UNKL TCF25 ATP6V1F HSBP1L1 POLR1C UQCC2 APOE MAD2L1BP INTS15 MRPL23 HDHD5 NOL3 RPS2 ITM2C UBE3B CLPTM1L SEC14L1 TIMM44 TRAF4 SNRPD2 TTYH2 ZFYVE27 SHARPIN SENP7 PRMT2 TNIP2 IMPDH1 SPRYD3 GSTO1 ADAM15 CCDC12 RRP9 RPLP0 SH2D5 SURF1 UBE2M TSPAN33 EIF2B4 LRRC14 CIAO2B FAM229B TOM1 ARHGEF1 GATD3 NR1H2 DDIT4 CDK10 ACTR3B RPLP1 GSTP1 COPE STK36 PNKP ASPRV1 PHLDA3 MTLN S100A4 VPS28 GTF2H4 IRX4 YDJC RPS3 DNAJC4 CST3 MRPS11 NDUFV1 ICAM3 PIGBOS1 FTL ZFTRAF1 CENPB RPS15 KLK8 BCAP31 TF FAAH2 LMF1 TOP1MT FLAD1 KAT2A MVB12A CPNE7 SLC12A9 COPRS TNFRSF10A RUSF1 AGAP5 ARF5 MAPKAPK3 TIMM23B CDK5 HINFP TP53I3 PIGL UQCR11 WDR74 CLTB SLC50A1 RER1 CDKN2A LSR ACTR1B AKR1B1 PLAUR H4C2 PES1 NENF METTL26 DHRS7B ATP5MG IL12A ADSL L3MBTL2 STK10 PLCD1 HIRIP3 UFSP1 ANKLE1 GRIK2 PSMB7 COQ9 NDUFA13 HSD17B1 TBC1D7 NAXE PCBP4 DGKZ CDC42EP2 RABGGTA TOE1 DUSP9 FBXW4 SELENOK SLC25A6 FAAH ZNF500 MRPL22 C12orf57 ATP5MK ARFGAP1 GPX1 S100A6 ATP6V0D1 RHOD STOML2 POLD2 H4C3 H2BC21 NABP2 ADK PXMP2 P4HTM OXSM FRMD8 APH1A TIMM50 EIF3K SOX12 DTYMK APOBEC3H APMAP DUSP2 ECE2 WDR45 TMEM147 ZNF511 WDR4 APEX2 MRPL52 ITPK1 ISYNA1 RALGDS IGFBP2 H2BC12 CIB1 RPS17 GFUS RPS12 RIC8A CHCHD6 SACK1F H2AC14 SNAP25 CLPP DHRS1 PSMB6 HYAL2 IL11RA SLC37A1 RFC2 MRPL20 CIAPIN1 LAMTOR4 EMG1 SSR4 SLIRP CMTM7 TIMM10 POLR1G PSMB4 FAH URM1 SLC1A2 PIH1D1 H2BC14 AIP H3C2 FKBP8 EIF6 ZYX UBXN6 LY6E RUVBL2 SEC14L2 MRPL21 RNF113A UQCC4 ASTN2 ADRM1 UPP1 VAMP8 UXT CDKN1A SYNGR1 MYL6 NDUFB1 DUS1L BTD HMBS PRDX5 UQCRC1 IFT27 MCRIP1 ADORA2B DMAP1 ACOT8 ZNF580 PEF1 SLC3A2 SNRNP25 PNPLA2 CRPPA PSMC3 CYREN DDB2 QPCTL TLCD3A REEP6 FXYD3 RTN1 MRPS34 TRMT1 ATOX1 LPCAT4 MPDU1 CPSF4 PLCD3 ALYREF H2BC18 AKT1 RPS28 NIBAN2 PCYT2 LAMTOR5 TRAP1 PSAP H2AC12 STK32C RBCK1 IFI6 SLC25A1 TOMM40 SH3GLB2 MRPL14 INTS5 YIF1A RMDN2 CLIC1 MYBBP1A ZNF16 AKR1A1 ATP6V0C PRAF2 IDH3G MRPL27 ROMO1 NDUFB2 FHOD1 CDC34 CRIP1 DDX28 JTB GABARAP EBNA1BP2 HINT2 UBL5 TROAP RPS5 MAPK11 GAPDH RBKS WDR25 EBPL DTD1 PACS2 NECAP2 LSM10 MRPS21 ATP6V0B HGH1 EEF1A2 GBX2 AKR1B10 BRPF1 TUBB4B HOXC9 RTL8A SH3BGRL3 PSME2 SLC25A11 SIRT7 RAB1B EIF4EBP1 L3HYPDH PHIP PSMB3 NDUFA2 ZNF787 RABEPK TYSND1 MYL9 WHR1 DRAP1 FAM89B RAB25 PELI3 USE1 EMC9 BANF1 GNA11 TRMT112 DRC10 RPL18A SDC1 PTMS CRADD GSK3A ATF5 TUBB3 ENTR1 DDRGK1 CNPPD1 MIIP DPM2 NDUFA7 EHD1 OASL PRELID1 MCOLN1 MRPL24 LAMB2 CD151 EIPR1 BRI3 KCNJ14 PHB1 MGST3 BCAT2 ADI1 DRG2 PNP DUSP7 RDH13 ACOT7 CITED1 DHRS11 GRK2 EXOSC7 IRF3 SIRAL1 GET4 RPUSD2 AUP1 AKR7A2 ZNF784 ARMC7 ACTL8 MMP14 KCNN4 PTK2B COA8 IAH1 DPP3 NDUFB3 CENPW RING1 PNPLA6 SELENOW PRMT2IP NHP2 MRPS26 MRPL58 NDUFAF2 RPL31 CCDC86 LAGE3 BAX NXN RFNG DCAF15 OSCP1 ACADVL TOMM22 COA3 MGAT4B GRHPR ABCC10 RPSA RPL37 DNAJC5 DCTPP1 IRAK1 CTU2 COX8A CBY1 CLCN2 NAA38 RNASEH2A PRKD2 TMEM203 ANXA2 IFRD2 MOSPD3 SPOUT1 TMEM42 NANS TOMM40L PLK3 ALKBH2 NTSR1 POLR2I GAL ARF1 TSLIG3C KATNB1 POLRMT ACBD6 TBCB UCK1 SH3GL1 ELOB SNX17 DPH7 MORN4 GSS FRK THEM6 ATP5MJ FKBP2 MRPL38 APRT AKT1S1 BDH1 FPGS ID3 CSRNP1 H2BC11 RANGAP1 TALDO1 TMEM250 PLOD3 DDX49 VPS25 HINT1 NOSIP ZFYVE19 H4C1 MRPS17 PTOV1 AURKAIP1 PARK7 GRWD1 PKN1 MAN2B1 BCAS4 ANAPC2 PRR14 LMAN2L ATAD3A SKIC2 HILPDA LMAN2 MT1X DHRS13 FBXO27 RRAS KCNQ2 MYG1 FBL ADGRF1 NDUFS5 RPL28 SMDT1 NLRX1 GGACT ARPC5L KEAP1 TCTA MRPL51 ACSF3 EEF1AKMT1 TAF11 OAZ1 NUP85 DMKN H2BC15 MRPL54 FAM234A ZNF574 RPS15A AP1M2 MRPS12 MEIS3 NCLN SLC25A10 KRT8 EBP MAFF SLC4A2 DYNLT1 ZPR1 RPL13 FBXW5 PYGB CORO6 ARFIP2 PFDN5 HSD3B7 NSMCE1 RCC1L RASSF1 DCXR FJX1 PMM1 ATP5MC3 TBCC GEMIN7 TMEM106C POP5 MKNK2 RAB17 TIMM8A MRPS18C CDK4 GALT BOLA1 BRMS1 PSEN2 H3C12 FBXO44 STUB1 GPATCH4 EML2 RILP IQCH TIMP1 ARHGEF19 EPN1 POP7 IFI35 CNTROB SPR GALNT18 RPS27 UQCC3 CD320 AP2S1 PMPCA NDUFB11 UBL4A AP1G2 SF3B5 FIS1 AAMP PUF60 TRIP6 ELP5 NRM PYCR1 DOK1 MRPL11 S100A16 AP5S1 NR1H3 PHPT1 IFITM2 PRMT1 TMEM101 SMPDL3B ZNF248 RPS16 DTNBP1 LGALS3BP MMP24OS SLC2A8 TMEM14C WDR46 HMG20B COX14 BIK SYNE4 HSPBP1 DDX39A PPP1R1B INO80C RTL8C CNP ATP5MC1 SDF2L1 MAP2K2 SART1 BABAM1 IFITM3 COX6C TMEM205 CYBC1 DNPH1 LEKR1 TRPT1 TRIM11 TACO1 ARL6IP4 UQCRQ TRAPPC3 PLPP2 DDX41 BYSL PRADC1 CDKL3 NPRL2 TADA3 ENDOG RBPMS2 SLC7A6OS NUCB1 RPL41 AACS C11orf68 RPL7A CLN3 HOMER3 OCIAD2 RRP7A H2AC4 TUSC2 LY6G5B C1orf122 TUFM UCKL1 DNAJB2 NPM3 ESRRA ZMYND19 IMP3 CA11 NDUFS8 CKS1B MRGBP PDGFB PKIG PORCN IFT43 DPCD PGLS NAT9 PRPF6 BAK1 THOC6 TMEM115 EDF1 WDR83OS SFXN4 TNNT1 EXOSC5 ISOC2 NPRL3 RPL8 RAB36 GSTK1 MRPL17 YRDC PSKH1 B9D2 NUDT18 MRPS18A CDK20 GPR108 PRKAR1B ZNF394 MCRS1 CCDC51 GALE CEBPA CD81 CAPG TSEN54 ST14 BTG2 BMP1 GADD45B MXD3 H2BC17 HDDC3 ADA DDX54 H3C1 SFN PRDX2 TIMM13 TMA7 TRUB2 GAMT MED8 POLR1H SYBU LSM2 MIEN1 SAT2 SRC TAF10 H2AC17 MYL6B PQBP1 GIT1 RPL35A SH2D2A COG4 AKT2 IFI27L2 TWF2 HS1BP3 CLPTM1 PSMD9 CDK9 MRTO4 GRK6 PKIB SDF4 SNTA1 DHRS3 PPP2R5B LYSMD1 TMEM219 RPS21 PLD3 POLR3K TST HMGA1 MAZ UNC93B1 GUK1 PLAAT3 ELOF1 ADPRS TRADD PRKCZ
Column: gutjnl-2020-320652supp004.xlsx-RALY_KD_mRNA-seq-Table_3_RALY_Knockdown_in_HCT116_cells_mRNA-seq_log2_FC_1

Paper: PMC8355885
